Source: Rummagene, which extracts columns of genes from supplementary tables. Genes are given as human symbols even where the study used another organism, and not in the table's order.

Genes (6): CA4, CA2, CA1, CA6, CA5A, CA7
Column: 12870_2025_Article_7814.nxml-Table_3-Chromosome

Genes (5): CA4, CA8, CA5A, CA2, CA6
Column: 12870_2025_Article_7814.nxml-Table_4-Chromosome

Paper: PMC12797933
